Source: Rummagene, which extracts columns of genes from supplementary tables. Genes are given as human symbols even where the study used another organism, and not in the table's order.

Genes (24): FOXP3 B3GAT1 IL7R PDCD1 CCR4 CD274 CD28 KIR2DS1 CD38 CD27 NCR1 NCR3 NCAM1 CCR7 CD19 NRP1 CD8A CEACAM8 CD24 PTPRC KLRK1 CD14 NCR2 CD4
Column: 12859_2020_3469_MOESM8_ESM.docx-0-Antibody
Caption: used was acquired by mass cytometry from MM patient cohort 4 (pooled, Additional file **8**)  Additional file 8. Mass Cytometry Antibody Panel 3. Mass cytometry panel to assess blood samples from multiple myeloma patients (Cohort 4; n = 161)

Genes (17): NCAM1 CD34 CD19 CD4 CCR5 CXCR3 CD86 CD8A CD163 MRC1 CD33 IL7R CD14 FCGR1A CX3CR1 CD80 CD274
Column: 12859_2020_3469_MOESM6_ESM.docx-0-Antibody
Caption: used was acquired by mass cytometry from CRC patient cohort 2 (pooled, Additional file **6**)  Additional file 6. Mass Cytometry Antibody Panel 2. Mass cytometry panel to assess colorectal cancer tissue samples (Cohort 2; n = 3)

Genes (6): CD14 MRC1 CD163 CD33 PTPRC FCGR1A
Column: 12859_2020_3469_MOESM7_ESM.docx-0-Marker
Caption: used was acquired by flow cytometry from CRC patient cohort 3 (pooled, Additional file **7**)  Additional file 7. Flow Cytometry Antibody Panel 1. Mass cytometry panel to assess colorectal cancer tissue samples (Cohort 3; n = 11)

Paper: PMC7158154
